Paper: PMC10085589
Source: Rummagene, which extracts columns of genes from supplementary tables. Genes are given as human symbols even where the study used another organism, and not in the table's order.

Column: aging-15-204607-s001.xlsx-Sheet1-Supplementary_Table_1_The_co-expression_genes_of_the_GATA_family_members
Caption: were co-expressed and related to the GATAs, which were identified using cBioPortal and Cytoscape (**Supplementary Table 1**)
Genes (397): A1CF ABCC3 ABO ACE2 ACMSD ACSM2A ACSM2B ACY3 ADRA2C ADSS1 AGMO AGT AGTR1 AGXT2 ALDOB ALKAL2 ALOX12B ALPI ALPK2 AMN ANG ANGPTL4 ANK1 ANKS4B ANPEP ANXA13 AOC1 AOX1 APOM AQP4 AQP6 ARSF ARX ASIC1 ASPA ASPDH ASPG ASPHD1 ASRGL1 ASXL3 ATP13A4 ATP6V0A4 ATP6V0D2 ATP6V1G3 AVPR1B B4GALNT3 BAIAP2L2 BBOX1 BDNF BHMT BMPR1B BSND C1QL4 C2CD4C C4A CA9 CABP1 CALCA CCBE1 CCDC158 CCNO CD177 CD70 CDH4 CDH9 CDHR1 CDHR2 CDHR5 CDK18 CES3 CFTR CGREF1 CHRDL1 CHST9 CIB4 CKMT1A CKMT1B CLCNKA CLCNKB CLDN10 CLDN2 CLDN8 CLEC18A CLEC18B CLEC18C CLNK CLRN3 CLTRN CNTN3 COCH COL19A1 COL23A1 COL25A1 COLEC12 COXFA4L2 CPA4 CPEB1 CREB3L3 CSDC2 CUBN CXCL14 CYP11A1 CYP21A2 CYP2C9 CYP2J2 CYP4A11 CYS1 DACT2 DAZ1 DDC DHDH DIRAS1 DIRAS2 DMRT2 DNAH11 DNAJB13 DNER DOC2A DPEP1 DPYS EDN1 EDN2 EGLN3 ENPP3 ENPP7 EPB41L4B EPHA7 EPN3 EPO ERICH5 ESPN ESRP1 EVPLL EXOC3L4 F2 F2RL3 FA2H FABP7 FAXC FBN3 FBXL16 FCAMR FCRL3 FGF9 FGFBP2 FGFR3 FHL5 FMO1 FMO2 FOLR1 FOSB FOXI1 FREM2 FRMD1 FTCD FUT3 FUT6 G6PC1 GABRB3 GAD1 GAL3ST1 GALNT14 GALNT17 GBA3 GCGR GGT1 GGTLC2 GIPC2 GJB1 GLIS1 GLTPD2 GLYAT GLYATL1 GPIHBP1 GPR143 GPT GRIK3 GSTA1 GSTA2 GYG2 GYPA GZMK HAO2 HAVCR1 HCN2 HEPACAM2 HES4 HHLA2 HILPDA HNF4A HOXA13 HOXA4 HOXB9 HSF4 IGF2BP1 IGF2BP2 IL33R INPP5J INSYN2B IQSEC3 IRX3 ISM2 KBTBD11 KCNF1 KCNJ16 KCNJ3 KCNK3 KCNK5 KHK KIF19 KISS1R KLHL32 KLK1 KLK15 KLK4 LAMC3 LGALS2 LGI4 LHX9 LIME1 LRP2 LRRC75B LY6E LYG1 MAB21L3 MAPK15 MAPT MARCHF10 MASP1 MGAM MGARP MIOX MLXIPL MOCOS MOGAT3 MSLN MSX2 MYEOV MYH11 MYH8 MYL3 MYO3A MYO3B MYO7B MYOM3 NAPSA NAT8 NGEF NHERF4 NLRP6 NOG NOL4 NPR3 NR0B2 NRXN2 NTNG1 NXNL2 ONECUT2 OR2T10 PAPPA2 PCK1 PDZK1 PDZK1IP1 PDZRN3 PGA3 PGAP4 PIK3C2G PKHD1 PKIA PKLR PKP3 PLA2G4F PLCH2 PLG PLPP4 PNMA2 PNMA3 POU5F1 PPP1R1A PPP1R1B PRAP1 PRODH PRODH2 PRUNE2 PSAT1 PTGES PTH1R PVALB QRFPR RADX RASAL1 REG1A REN RGS9 RHBG RHCG RIPOR3 RNF186 SAA1 SACK1F SCGB1D2 SCGN SCN4A SEMA5B SERPINA1 SERPINA6 SERPINF2 SEZ6L2 SH3GL2 SIX4 SLC10A2 SLC13A1 SLC16A7 SLC16A9 SLC17A1 SLC17A3 SLC17A4 SLC22A11 SLC22A12 SLC22A2 SLC22A24 SLC22A6 SLC23A3 SLC25A48 SLC26A7 SLC27A2 SLC28A1 SLC2A5 SLC34A1 SLC38A3 SLC38A4 SLC39A5 SLC47A1 SLC4A3 SLC4A9 SLC5A1 SLC5A10 SLC5A12 SLC5A8 SLC6A13 SLC6A18 SLC6A19 SLC6A3 SLC7A9 SLC9A2 SLITRK5 SLN SMIM32 SMOC1 SMTNL2 SPON1 SPTBN2 STAP1 STK32A STK33 SUGCT SYT10 SYT9 TAL2 TEKT2 TEX11 TFCP2L1 TGFA THRSP TINAG TJP3 TLL1 TM4SF5 TMEM174 TMEM213 TMEM252 TMEM61 TMEM82 TMPRSS2 TNFAIP6 TNFSF9 TREH TRHDE TRIM10 TRIM15 TRIM50 TRIM55 TRNP1 TRPM3 TTR UBD UGT1A9 UGT2A3 UGT3A1 UPB1 USH1C USHBP1 UST VIL1 VWCE WNT6 XDH
